Paper: PMC13719992
Source: Rummagene, which extracts columns of genes from supplementary tables. Genes are given as human symbols even where the study used another organism, and not in the table's order.

Column: 41467_2026_77760_MOESM9_ESM.xlsx-Fig_6g-Gene_name
Genes (47): SECTM1, IFITM1, MX1, MLXIPL, USP18, HAPLN3, ACOD1, CCL4L2, CHST15, THBD, TDO2, LIF, CMPK2, CCL8, HERC5, BATF2, ETV7, MMP8, IFNB1, CCL4, RXFP1, TNFSF15, CCL7, IFI44L, GBP1, CXCL9, CFB, ANGPTL4, TNFSF10, RSAD2, IFIT3, AIM2, OASL, IFIT1, TRIM22, CCL20, FN1, MERTK, CXCL10, CXCL11, GBP5, IDO1, CCL2, GBP4, SIGLEC1, IFIT2, RIGI
